Gene lists read by software from the paper's tables and supplementary files (Rummagene). Names were converted to human gene symbols, whatever the organism studied; row order is not kept.

Genes (11): KRAS ERBB3 PIK3CA FANCM MLH1 PTEN PIK3R1 BRCA1 MSH6 BRCA2 FBXW7
Column: ncomms6006.nxml--Gene_symbol
Caption: detection and intervention. We identified mutations in a number of potentially clinically actionable genes (**Table 1**)  Alterations in genes with potential clinical actionabilityBRCA1BRCA2ERBB3FANCMFBXW7KRASMLH1MSH6PIK3CAPIK3R1PTEN

Paper: PMC4354107
